Source: Rummagene, which extracts columns of genes from supplementary tables. Genes are given as human symbols even where the study used another organism, and not in the table's order.

Genes (40): PVR, PHF8, NIPBL, KLF4, SMARCE1, RAD21, USF3, ANK3, GLI1, HOXA2, CRISPLD2, TULP4, PTCH1, SOX9, VWA8, AFDN, GRHL2, PLCB4, COL11A1, RREB1, BOC, TP63, TBX3, JAG2, PDGFRB, PAX3, ERBB4, MACF1, ACACB, IRF6, PDGFRA, SMC3, WDR11, IL11RA, NOTCH2, TFAP2C, COL11A2, DLG1, MYH9, SHROOM3
Column: media-1.xlsx-SuppTable2_VariantsOfInterest-Unnamed_1
Caption: total of 150 individuals (75 males, 75 females) with sufficient DNA quantities were sequenced (**Supplemental Table 1**)  Supplemental Table 1. Demographics of Study Cohort.Supplemental Table 2. Variants of Interest in Multiplex OFC Families

Paper: PMC9934724
